Source: Rummagene, which extracts columns of genes from supplementary tables. Genes are given as human symbols even where the study used another organism, and not in the table's order.

Genes (455): ABCC2 ABCC5 ABCG1 ABHD2 ABHD4 ACTL10 ACTR5 ADAM19 ADAR ADGRE2 ADGRE3 ADIPOR2 AEN AFF1 AGO2 AHCYL1 AKAP13 AKAP3 ALDH1A2 ALG2 ALKBH2 AMIGO2 AMMECR1L AMPD3 ANTKMT AOAH APBB1IP APLP2 ARCN1 AREL1 ARNT ARSG ASAP1 ASPRV1 ATG14 ATG7 ATP11A ATP6V0A1 ATXN1 ATXN7 AVIL B4GALT1 B4GAT1 BANP BCL2L11 BCL6 BCL7C BICRAL BOLA1 BRD8 C17orf75 C1RL C3orf62 C8orf33 CACNA1E CAGE1 CARD8 CARS1 CASC3 CASS4 CBL CCDC107 CCDC13 CCDC28B CCDC30 CCDC85B CCNJL CCNK CCNQ CD2 CD3G CD93 CDC50B CDH26 CDS2 CEACAM1 CELF2 CEP295NL CFAP45 CFAP70 CFAP92 CFLAR CHD7 CHD8 CHST11 CHST15 CLEC1A CLIP1 CMTM1 CMTM4 CNOT1 CNPY2 COPA CORO1C CR1 CRIP1 CRISPLD2 CTBP2 CYB561D2 CYP26C1 CYP4F3 DAPK1 DAPK2 DCUN1D3 DENND1A DENND3 DENND5A DGCR6L DGKG DGLUCY DHRS12 DHTKD1 DISC1 DNAJB6 DOCK2 DOCK5 DOCK8 DUSP22 DYSF E2F3 ECI1 EEF1AKMT1 EID2 EIF4EBP2 EIF4G3 ELMO1 EPG5 ERN1 ETV6 EXTL3 EYA3 FAF2 FAM120A FAM209A FAM53C FBXL20 FGF9 FGFBP3 FKBP15 FKBP1A FKBP9 FOSL2 FSIP2 GAB2 GABRR2 GADD45GIP1 GHRL GIT2 GLB1 GLT1D1 GPR107 GVQW3 HAL HARS2 HDAC4 HINT2 HIPK1 HK2 HRH2 IDS IGF1R IGF2R IL1R1 INPP5A IP6K2 ITPRIP JARID2 KANSL1 KDM1B KDM2A KDM3B KDM5B KIAA0319 KIAA0319L KIF1B KLF7 KLF9 KLHL18 KMT2C KPNB1 KREMEN1 LARP4B LATS2 LCP2 LETM2 LIMA1 LIMK2 LIN52 LMTK2 LPIN2 LRATD2 LRRC57 LYN MACROH2A1 MAF MAGEF1 MAML3 MANBAL MAP4K4 MARF1 MBLAC1 MBP MGAM MGAM2 MKNK1 MPG MRM3 MRPL43 MRPL9 MRPS17 MRTO4 MSANTD3 MSRA MTF1 MTMR12 MTMR3 MX2 MZT2A NAALADL1 NABP2 NAXE NBPF10 NBPF14 NCBP3 NCOA6 NCOR1 NDEL1 NEK6 NENF NFKB1 NFYC NGRN NHLRC4 NHSL2 NOMO3 NOP53 NOTCH2 NQO2 NR2C2 NR2C2AP NR6A1 NSD1 NSFL1C NSMCE3 NSMCE4A NT5C NTHL1 NUDT3 NUMB NXT1 OR4D1 OR52K1 OR52K2 OSBP OSBPL2 PADI4 PAFAH1B1 PAICS PAK1 PAK2 PALB2 PANK2 PARP4 PATL1 PCYT1A PECAM1 PERP PGS1 PHB2 PHKA2 PHLPP1 PIGP PIGW PITPNA PKNOX1 PLAGL1 PLB1 PLCG2 PLEK PLEKHM3 PLXNA2 PNPLA1 POLR1C PPFIA1 PPIL1 PPP1R12B PPP2R2D PRDM10 PRKCB PRKDC PRMT6 PRR14L PRRC2C PSME3 PSMG3 PSPH PTPRE PTPRJ QTGAL RAB3D RABGEF1 RAF1 RALBP1 RASSF3 RBM22 RBM33 RBM47 RCOR1 RELL1 RFFL RIOX1 RIPK1 RIPOR2 RNF185 RNF24 ROPN1L RPGRIP1 RPRD1B RPS2 RPUSD2 RPUSD4 RRP9 RTN3 RUNX2 RXYLT1 S100Z S1PR1 SAFB2 SAP130 SDHAF1 SEC14L1 SEPHS1 SERPINI1 SETD6 SH3KBP1 SIGLEC5 SIPA1L1 SIRPB1 SIRPB2 SIRPD SLC12A6 SLC22A1 SLC25A15 SLC25A44 SLC26A8 SLC35F2 SLC36A1 SLC6A6 SLCO3A1 SMAP2 SMG7 SNX11 SNX27 SOFU1 SON SORL1 SP1 SP110 SPATA2 SPIDR SQLE SRPRB SSH1 SSH2 STAT3 STAT5B STK38 STRADA STX16 STX3 SVIL SYTL3 TAF1 TAF11L2 TANC2 TBC1D1 TBC1D14 TBL1X TBXAS1 TCF7L2 TECPR2 TESK2 TESMIN TET3 TG THAP7 THOC5 TIGD6 TLR5 TMEM106C TMEM160 TMEM18 TMEM185B TMEM223 TMEM272 TMEM42 TNFRSF9 TNRC6B TOR1A TRANK1 TRIM25 TRIM27 TRPC4AP TSC1 TSHZ3 TUBGCP3 UBASH3B UBE2R2 UBE4B UBN1 UGGT1 UMPS UNC119B USF3 USP4 USP51 VPS26C VPS37B WASHC2C WBP1L WDFY4 WDR12 WDR37 WIPF2 WWP2 XPO6 YWHAQ ZC3HC1 ZDHHC5 ZFAND3 ZFYVE1 ZIK1 ZKSCAN1 ZNF16 ZNF23 ZNF232 ZNF256 ZNF263 ZNF287 ZNF333 ZNF419 ZNF445 ZNF485 ZNF516 ZNF530 ZNF551 ZNF57 ZNF652 ZNF69 ZNF746 ZNF773 ZNFX1 ZNHIT2 ZPR1 ZXDA
Column: 41531_2026_1527_MOESM2_ESM.xlsx-Supplementary_Data_1-AL732372_2

Genes (423): ABCA1 ACOX1 ACP3 ACSL1 ADAM17 ADAMTS4 ADM AFF2 AGO4 AKAP10 ALOX5 ALOX5AP ALPK1 ANKRD13A ANO10 APAF1 APMAP APOBEC3A AQP9 ARHGAP19 ARHGAP25 ARHGAP26 ARHGDIB ARL11 ARPC1B ASPH ASXL2 ATP6V0D1 ATP6V1A ATP6V1B2 AVL9 B3GNT8 B4GALT5 B9D2 BASP1 BAZ2B BID BIN2 BMAL1 BMX BRWD3 BST1 BTNL8 C2orf68 C3orf18 C5AR2 CA4 CACUL1 CADM4 CCDC125 CCNY CD14 CD300A CD53 CD82 CDC42EP3 CDC42SE1 CDK19 CDKL5 CEBPB CEBPD CENPM CEP63 CFAP54 CFAP58 CFP CHD2 CHMP2A CHSY1 CKAP4 CLTC CPD CPEB4 CPPED1 CPQ CREB5 CSRNP1 CTNNA1 CWC25 CXCR1 CXCR2 CXorf38 CYRIA CYSTM1 CYTH4 DAZAP2 DENND10 DGAT2 DHRS13 DHRS7B DICER1 DIP2B DNAAF10 DNTTIP1 DOCK4 DRC12 DSTYK DUSP1 DUSP3 EDEM2 EIF4E3 ELP6 ENTPD1 EPHB1 ERGIC1 ERMARD ERV3-1 ETS2 EXT1 F2RL1 F5 FAM161A FAR2 FBXL13 FCAR FCGR2A FCGR3B FCGRT FFAR2 FLI1 FLOT1 FNDC3B FOS FPR1 FPR2 FRAT1 FRAT2 FRY GAB1 GABARAPL1 GNS GPAT3 GPR27 GRB2 GSK3B H1-6 H3-3A HADHB HAPSTR1 HCAR2 HCAR3 HCK HCLS1 HEATR5A HERPUD1 HLX HSPA1A HSPA6 HSPBAP1 ICAM3 IDNK IFITM2 IFNAR1 IFNAR2 IFNGR2 IL13RA1 IL1B IL1R2 IL1RAP IL1RN IL6R IMPA2 INKA2 IQGAP1 IRAG1 IRF1 IRF2 IRF2BPL IST1 ITM2B JAK1 JAML JDP2 JUNB KAT6A KCNJ15 KIAA0040 KICS2 KIDINS220 KIF13A KLF6 KLHL23 KPNA1 KRT23 L2HGDH LAT2 LCP1 LILRA2 LITAF LRG1 LRRC4 LRRFIP1 LSMEM1 LTB4R LYVE1 MAB21L3 MAK MANBA MANSC1 MAP3K5 MAPK1 MAPK14 MAPK3 MAPKAPK3 MBOAT1 MCCC2 MCTP2 MCU MED13L MEFV MICU1 MLF2 MLKL MLX MMAB MPPE1 MPZ MPZL1 MSL1 MSRB1 MTARC1 MTFMT MTHFS MTMR10 MTX1 MXD1 MXD3 N4BP1 NBR1 NCF1 NCF2 NCOA1 NCOA2 NEDD9 NFIL3 NHS NIBAN1 NLRP12 NLRP3 NPEPPS NPL NRDC NRXN1 NSUN7 NT5C2 NUDT5 NUDT8 NUP153 NUP214 NUP98 OGA OSM P4HA2 PACSIN2 PCNX1 PDK3 PELI2 PFKFB4 PGLYRP1 PGM1 PHF20 PHF21A PHTF1 PIK3CG PIM3 PLAUR PLBD1 PLIN3 PLXDC2 PLXNC1 POGLUT3 POLD3 POLR2H PPM1D PPP1R15A PPP1R3B PPP4R1 PPTC7 PROK2 PSEN1 PTAFR PTPN12 PTTG1IP PXK PYGL QPCT RAB11FIP1 RAB24 RAB27A RAC1 RALB RALGAPA2 RAPGEF2 RASSF2 RBBP4 RBM23 RBM5 RC3H1 REPS2 RGL4 RHOB RNASET2 RNF130 RNF149 RNF169 ROPN1L RPS6KA1 RPS6KA5 RRAGD RSPH3 RTF1 S1PR4 SAP30L SBF2 SEC24D SECTM1 SEH1L SEL1L SELL SELPLG SERINC3 SH3BP5L SIPA1L2 SLA SLC15A4 SLC16A3 SLC22A15 SLC22A4 SLC27A5 SLC2A3 SLC31A2 SLC37A3 SLC49A4 SLC8A1 SLC9D1 SOCS3 SPEN SPG21 SPTLC2 SPTY2D1 SRA1 SRPK1 SRPK2 ST20-MTHFS STK4 STX11 STX6 SUDS3 SULF2 SULT1B1 SYK TACC1 TADA2B TAGAP TAGLN2 TALDO1 TBC1D30 TET2 TGFA TGFBR2 THEMIS2 THRAP3 TIMM9 TKT TLE4 TLR6 TMCC1 TMCC3 TMEM120A TMEM140 TMEM154 TMEM252 TMEM43 TMEM71 TMEM91 TMLHE TNFRSF10C TNFRSF12A TNFSF14 TOR1AIP2 TOX4 TPD52L2 TPH1 TREM1 TREML2 TRIB1 TRPM6 TSEN34 TST TUBA1A TUBA4A TUFT1 TYROBP UBR2 UBXN2B UIMC1 UNC119 UQCC2 USP10 USP32 VASP VCPKMT VPS8 WDFY3 WDR74 WIPF1 YIPF1 ZBTB47 ZDHHC18 ZNF106 ZNF18 ZNF19 ZNF202 ZNF217 ZNF26 ZNF438 ZNF487 ZNF552 ZNF573 ZNF586 ZNF674 ZSWIM6 ZYG11B
Column: 41531_2026_1527_MOESM2_ESM.xlsx-Supplementary_Data_2-PGD

Genes (878): ABCA1 ABCC2 ABCC5 ABCG1 ABHD2 ABHD4 ACOX1 ACP3 ACSL1 ACTL10 ACTR5 ADAM17 ADAM19 ADAMTS4 ADAR ADGRE2 ADGRE3 ADIPOR2 ADM AEN AFF1 AFF2 AGO2 AGO4 AHCYL1 AKAP10 AKAP13 AKAP3 ALDH1A2 ALG2 ALKBH2 ALOX5 ALOX5AP ALPK1 AMIGO2 AMMECR1L AMPD3 ANKRD13A ANO10 ANTKMT AOAH APAF1 APBB1IP APLP2 APMAP APOBEC3A AQP9 ARCN1 AREL1 ARHGAP19 ARHGAP25 ARHGAP26 ARHGDIB ARL11 ARNT ARPC1B ARSG ASAP1 ASPH ASPRV1 ASXL2 ATG14 ATG7 ATP11A ATP6V0A1 ATP6V0D1 ATP6V1A ATP6V1B2 ATXN1 ATXN7 AVIL AVL9 B3GNT8 B4GALT1 B4GALT5 B4GAT1 B9D2 BANP BASP1 BAZ2B BCL2L11 BCL6 BCL7C BICRAL BID BIN2 BMAL1 BMX BOLA1 BRD8 BRWD3 BST1 BTNL8 C17orf75 C1RL C2orf68 C3orf18 C3orf62 C5AR2 C8orf33 CA4 CACNA1E CACUL1 CADM4 CAGE1 CARD8 CARS1 CASC3 CASS4 CBL CCDC107 CCDC125 CCDC13 CCDC28B CCDC30 CCDC85B CCNJL CCNK CCNQ CCNY CD14 CD2 CD300A CD3G CD53 CD82 CD93 CDC42EP3 CDC42SE1 CDC50B CDH26 CDK19 CDKL5 CDS2 CEACAM1 CEBPB CEBPD CELF2 CENPM CEP295NL CEP63 CFAP45 CFAP54 CFAP58 CFAP70 CFAP92 CFLAR CFP CHD2 CHD7 CHD8 CHMP2A CHST11 CHST15 CHSY1 CKAP4 CLEC1A CLIP1 CLTC CMTM1 CMTM4 CNOT1 CNPY2 COPA CORO1C CPD CPEB4 CPPED1 CPQ CR1 CREB5 CRIP1 CRISPLD2 CSRNP1 CTBP2 CTNNA1 CWC25 CXCR1 CXCR2 CXorf38 CYB561D2 CYP26C1 CYP4F3 CYRIA CYSTM1 CYTH4 DAPK1 DAPK2 DAZAP2 DCUN1D3 DENND10 DENND1A DENND3 DENND5A DGAT2 DGCR6L DGKG DGLUCY DHRS12 DHRS13 DHRS7B DHTKD1 DICER1 DIP2B DISC1 DNAAF10 DNAJB6 DNTTIP1 DOCK2 DOCK4 DOCK5 DOCK8 DRC12 DSTYK DUSP1 DUSP22 DUSP3 DYSF E2F3 ECI1 EDEM2 EEF1AKMT1 EID2 EIF4E3 EIF4EBP2 EIF4G3 ELMO1 ELP6 ENTPD1 EPG5 EPHB1 ERGIC1 ERMARD ERN1 ERV3-1 ETS2 ETV6 EXT1 EXTL3 EYA3 F2RL1 F5 FAF2 FAM120A FAM161A FAM209A FAM53C FAR2 FBXL13 FBXL20 FCAR FCGR2A FCGR3B FCGRT FFAR2 FGF9 FGFBP3 FKBP15 FKBP1A FKBP9 FLI1 FLOT1 FNDC3B FOS FOSL2 FPR1 FPR2 FRAT1 FRAT2 FRY FSIP2 GAB1 GAB2 GABARAPL1 GABRR2 GADD45GIP1 GHRL GIT2 GLB1 GLT1D1 GNS GPAT3 GPR107 GPR27 GRB2 GSK3B GVQW3 H1-6 H3-3A HADHB HAL HAPSTR1 HARS2 HCAR2 HCAR3 HCK HCLS1 HDAC4 HEATR5A HERPUD1 HINT2 HIPK1 HK2 HLX HRH2 HSPA1A HSPA6 HSPBAP1 ICAM3 IDNK IDS IFITM2 IFNAR1 IFNAR2 IFNGR2 IGF1R IGF2R IL13RA1 IL1B IL1R1 IL1R2 IL1RAP IL1RN IL6R IMPA2 INKA2 INPP5A IP6K2 IQGAP1 IRAG1 IRF1 IRF2 IRF2BPL IST1 ITM2B ITPRIP JAK1 JAML JARID2 JDP2 JUNB KANSL1 KAT6A KCNJ15 KDM1B KDM2A KDM3B KDM5B KIAA0040 KIAA0319 KIAA0319L KICS2 KIDINS220 KIF13A KIF1B KLF6 KLF7 KLF9 KLHL18 KLHL23 KMT2C KPNA1 KPNB1 KREMEN1 KRT23 L2HGDH LARP4B LAT2 LATS2 LCP1 LCP2 LETM2 LILRA2 LIMA1 LIMK2 LIN52 LITAF LMTK2 LPIN2 LRATD2 LRG1 LRRC4 LRRC57 LRRFIP1 LSMEM1 LTB4R LYN LYVE1 MAB21L3 MACROH2A1 MAF MAGEF1 MAK MAML3 MANBA MANBAL MANSC1 MAP3K5 MAP4K4 MAPK1 MAPK14 MAPK3 MAPKAPK3 MARF1 MBLAC1 MBOAT1 MBP MCCC2 MCTP2 MCU MED13L MEFV MGAM MGAM2 MICU1 MKNK1 MLF2 MLKL MLX MMAB MPG MPPE1 MPZ MPZL1 MRM3 MRPL43 MRPL9 MRPS17 MRTO4 MSANTD3 MSL1 MSRA MSRB1 MTARC1 MTF1 MTFMT MTHFS MTMR10 MTMR12 MTMR3 MTX1 MX2 MXD1 MXD3 MZT2A N4BP1 NAALADL1 NABP2 NAXE NBPF10 NBPF14 NBR1 NCBP3 NCF1 NCF2 NCOA1 NCOA2 NCOA6 NCOR1 NDEL1 NEDD9 NEK6 NENF NFIL3 NFKB1 NFYC NGRN NHLRC4 NHS NHSL2 NIBAN1 NLRP12 NLRP3 NOMO3 NOP53 NOTCH2 NPEPPS NPL NQO2 NR2C2 NR2C2AP NR6A1 NRDC NRXN1 NSD1 NSFL1C NSMCE3 NSMCE4A NSUN7 NT5C NT5C2 NTHL1 NUDT3 NUDT5 NUDT8 NUMB NUP153 NUP214 NUP98 NXT1 OGA OR4D1 OR52K1 OR52K2 OSBP OSBPL2 OSM P4HA2 PACSIN2 PADI4 PAFAH1B1 PAICS PAK1 PAK2 PALB2 PANK2 PARP4 PATL1 PCNX1 PCYT1A PDK3 PECAM1 PELI2 PERP PFKFB4 PGD PGLYRP1 PGM1 PGS1 PHB2 PHF20 PHF21A PHKA2 PHLPP1 PHTF1 PIGP PIGW PIK3CG PIM3 PITPNA PKNOX1 PLAGL1 PLAUR PLB1 PLBD1 PLCG2 PLEK PLEKHM3 PLIN3 PLXDC2 PLXNA2 PLXNC1 PNPLA1 POGLUT3 POLD3 POLR1C POLR2H PPFIA1 PPIL1 PPM1D PPP1R12B PPP1R15A PPP1R3B PPP2R2D PPP4R1 PPTC7 PRDM10 PRKCB PRKDC PRMT6 PROK2 PRR14L PRRC2C PSEN1 PSME3 PSMG3 PSPH PTAFR PTPN12 PTPRE PTPRJ PTTG1IP PXK PYGL QPCT QTGAL RAB11FIP1 RAB24 RAB27A RAB3D RABGEF1 RAC1 RAF1 RALB RALBP1 RALGAPA2 RAPGEF2 RASSF2 RASSF3 RBBP4 RBM22 RBM23 RBM33 RBM47 RBM5 RC3H1 RCOR1 RELL1 REPS2 RFFL RGL4 RHOB RIOX1 RIPK1 RIPOR2 RNASET2 RNF130 RNF149 RNF169 RNF185 RNF24 ROPN1L RPGRIP1 RPRD1B RPS2 RPS6KA1 RPS6KA5 RPUSD2 RPUSD4 RRAGD RRP9 RSPH3 RTF1 RTN3 RUNX2 RXYLT1 S100Z S1PR1 S1PR4 SAFB2 SAP130 SAP30L SBF2 SDHAF1 SEC14L1 SEC24D SECTM1 SEH1L SEL1L SELL SELPLG SEPHS1 SERINC3 SERPINI1 SETD6 SH3BP5L SH3KBP1 SIGLEC5 SIPA1L1 SIPA1L2 SIRPB1 SIRPB2 SIRPD SLA SLC12A6 SLC15A4 SLC16A3 SLC22A1 SLC22A15 SLC22A4 SLC25A15 SLC25A44 SLC26A8 SLC27A5 SLC2A3 SLC31A2 SLC35F2 SLC36A1 SLC37A3 SLC49A4 SLC6A6 SLC8A1 SLC9D1 SLCO3A1 SMAP2 SMG7 SNX11 SNX27 SOCS3 SOFU1 SON SORL1 SP1 SP110 SPATA2 SPEN SPG21 SPIDR SPTLC2 SPTY2D1 SQLE SRA1 SRPK1 SRPK2 SRPRB SSH1 SSH2 ST20-MTHFS STAT3 STAT5B STK38 STK4 STRADA STX11 STX16 STX3 STX6 SUDS3 SULF2 SULT1B1 SVIL SYK SYTL3 TACC1 TADA2B TAF1 TAF11L2 TAGAP TAGLN2 TALDO1 TANC2 TBC1D1 TBC1D14 TBC1D30 TBL1X TBXAS1 TCF7L2 TECPR2 TESK2 TESMIN TET2 TET3 TG TGFA TGFBR2 THAP7 THEMIS2 THOC5 THRAP3 TIGD6 TIMM9 TKT TLE4 TLR5 TLR6 TMCC1 TMCC3 TMEM106C TMEM120A TMEM140 TMEM154 TMEM160 TMEM18 TMEM185B TMEM223 TMEM252 TMEM272 TMEM42 TMEM43 TMEM71 TMEM91 TMLHE TNFRSF10C TNFRSF12A TNFRSF9 TNFSF14 TNRC6B TOR1A TOR1AIP2 TOX4 TPD52L2 TPH1 TRANK1 TREM1 TREML2 TRIB1 TRIM25 TRIM27 TRPC4AP TRPM6 TSC1 TSEN34 TSHZ3 TST TUBA1A TUBA4A TUBGCP3 TUFT1 TYROBP UBASH3B UBE2R2 UBE4B UBN1 UBR2 UBXN2B UGGT1 UIMC1 UMPS UNC119 UNC119B UQCC2 USF3 USP10 USP32 USP4 USP51 VASP VCPKMT VPS26C VPS37B VPS8 WASHC2C WBP1L WDFY3 WDFY4 WDR12 WDR37 WDR74 WIPF1 WIPF2 WWP2 XPO6 YIPF1 YWHAQ ZBTB47 ZC3HC1 ZDHHC18 ZDHHC5 ZFAND3 ZFYVE1 ZIK1 ZKSCAN1 ZNF106 ZNF16 ZNF18 ZNF19 ZNF202 ZNF217 ZNF23 ZNF232 ZNF256 ZNF26 ZNF263 ZNF287 ZNF333 ZNF419 ZNF438 ZNF445 ZNF485 ZNF487 ZNF516 ZNF530 ZNF551 ZNF552 ZNF57 ZNF573 ZNF586 ZNF652 ZNF674 ZNF69 ZNF746 ZNF773 ZNFX1 ZNHIT2 ZPR1 ZSWIM6 ZXDA ZYG11B
Column: 41531_2026_1527_MOESM2_ESM.xlsx-Supplementary_Data_3-hits; 41531_2026_1527_MOESM2_ESM.xlsx-Supplementary_Data_3-Gene_Symbol

Genes (18): ACSL1 ALOX5AP CEBPD CRISPLD2 CXCR1 DUSP1 FCAR FCGR2A FPR2 IL1R2 KCNJ15 KREMEN1 KRT23 LITAF MGAM MXD1 PADI4 PROK2
Column: 41531_2026_1527_MOESM2_ESM.xlsx-Supplementary_Data_5-gene_id

Paper: PMC13542282
